Gene lists read by software from the paper's tables and supplementary files (Rummagene). Names were converted to human gene symbols, whatever the organism studied; row order is not kept.

Genes (367): GBP3, TRPV6, ARC, FCRLA, RAET1L, PCDH1, SPRY4, ABCA10, C7orf57, HMX3, ATP6V1B1, SLC28A3, CLGN, PNLIPRP3, SUN3, ADGRF1, DUSP6, GLDC, GCNT3, NRIP3, HKDC1, RNF223, CCK, KRTAP2-3, SLC4A4, SCN4A, PRSS55, S1PR1, TNFAIP6, ARL14EPL, MGAM2, PPP1R14C, RPL17-C18orf32, CHRNA7, SULT1C2, PPP2R2C, TRAF1, SCN2B, OVOL1, PLCH1, CCR4, KLC3, CT55, FGF21, FRMD7, DNAH10, SLA, LY96, FOXN4, PEDS1-UBE2V1, IL11, SYNPO2L, CECR2, PTPRH, PDE2A, CNR1, TGM7, SLC19A3, ST8SIA2, UGT1A7, TNFRSF9, LRRC2, CHI3L2, TM4SF20, MYO18B, MMP10, AADAC, RGS4, IL1B, ABCB1, RORB, PCDHGA9, COLEC12, ZBTB16, TMEM154, MYH13, GLIS3, CYRIA, OLFM2, KRT2, NGF, MAFF, IL20, DCDC2C, ATP6V0D2, PLG, ZCCHC12, NPR2, OCA2, ALK, GNGT2, FBXL7, ANKRD1, XIRP1, ATP1A2, CUBN, GLRA3, SACK1B, SPANXB1, FOSL1, GRIA3, PLA2G4E, SUSD4, KRT75, CSTA, KRT34, DUSP15, ASB2, RIPOR2, TAC1, DNAH12, CORO2B, CCL24, FMC1-LUC7L2, TRIM54, GADD45A, TMEM255A, MYOM3, PLCZ1, MARCO, OAS1, DSCAML1, RDH12, SPRR2D, BPIFC, TREM1, COL25A1, SH2D1B, SIGLEC9, NGFR, PPP1R15A, SMIM34, IRF8, NRG2, HSPA6, TRAPPC3L, NECAB2, PTGS2, CLIC2, TRPV3, TLL2, SLCO2B1, ATP1B2, IL6, SLC9B1, HSPE1-MOB4, ABTB3, PDCD1LG2, AFP, PAPPA2, MMP3, HRG, MMP1, CXCL8, NLRP10, B3GALT5, GRM2, HTR7, PAEP, TNFSF14, SPINK1, MYOM1, CA7, RGS16, RET, FOXN1, VIP, IL32, DHRS9, ETV5, ELOVL7, SYT4, SLC6A12, PNPLA1, MYCT1, PLB1, FRG2, ZNF366, RBP2, AKNAD1, CITED1, ANK2, KRT33B, ROBO4, SPP1, SLC6A19, MUC5AC, USP17L2, CTNNA2, KPRP, CREB3L3, FAM25A, SSX1, ANXA10, FOXS1, LIPG, CYTH4, ST6GALNAC1, NTRK1, TARP, DNAH6, PLEKHH2, SLC9C1, ASB5, NPY4R2, FAM171B, LCN2, CIMAP2, DNAH3, MYEF2, C7, HOXB9, ISY1-RAB43, BCO1, PHLDA1, FOLR3, ALOX5, CABP1, KPNA7, ZSCAN10, BCAS1, NPHS1, CYP4F11, C12orf56, VRTN, RAB3B, ACSM4, DUSP5, NANOG, CDH16, IL1RN, DRGX, ANGPT4, ATP2B3, NCF2, KRT6A, WNK3, JUN, FKBP1B, RAB39B, CSF2, F2RL2, FRG2B, CCN4, AZGP1, ADM2, TECTA, PDLIM3, CCIN, NCF4, SPANXN5, PCLO, CD163, CREB5, CHST1, C13orf42, RFPL2, ABCC9, SERPIND1, SBSN, TNNT2, GPR143, EGR2, DMRT1, CDH6, OTOG, TRIM63, MUC5B, CHAC1, MAP6, JHY, FGF1, DDIT3, EEPD1, NETO1, VTCN1, OLFML1, PTX3, CALB1, UNC5A, IL33R, LIMS3, MPP4, IVL, GDF15, KY, FAM187A, NEURL3, HDAC9, C6orf132, YIPF7, SLC6A2, IL13RA2, ZC3H11D, ANKRD30B, MAP3K7CL, MYZAP, ACKR2, C9orf153, PROM2, BEX2, RPE65, GABBR2, MYMX, TEX13B, RGS7, MYH15, SLAMF7, DGKI, CHRFAM7A, GJA1, REG3G, COL6A2, IQCF1, PI16, GBP6, MARCHF4, ADGRF4, TDO2, LCP1, INSYN2A, RELN, CLEC19A, UPP1, GAB3, CD274, MDFI, CHRNA2, GFI1B, ZNF442, TMEM265, CMYA5, DCLK1, XDH, ESRP1, CLDN1, HLA-G, CX3CL1, HAVCR2, PRDM16, DHDH, FRMD1, CCRL2, TBX2, LRTM3, INHBA, CCL26, CRYM, BCL11B, CACNA1E, EREG, ARHGAP25, FAM180A, SPOCD1, ALDH1L1, LOC107983987, HCLS1, ITGAX, TRPM8, TSLP, FYB1, FRAS1, RFPL4A, TSPAN19, KLK6, RELB, CTSE
Column: DataSheet1.docx-0-gene_id

Genes (369): IL33R, MGAM2, MAP3K7CL, CITED1, SPOCD1, IL13RA2, RELB, SPP1, TBX2, MYO18B, KRT2, BCL11B, C13orf42, ANXA10, FRG2, ANK2, ATP2B3, ASB5, TEX13B, CA7, PDLIM3, IVL, ANKRD30B, SULT1C2, MYCT1, KRT33B, TNFRSF9, RAET1L, COL6A2, MMP1, COL25A1, ZNF366, SLC28A3, CHRNA2, CYRIA, HRG, B3GALT5, NGFR, ARC, TM4SF20, MYH15, TNFSF14, GAB3, ACSM4, TDO2, FKBP1B, BCAS1, NPHS1, WNK3, MUC5AC, REG3G, DUSP5, NPY4R2, ACKR2, CRYM, DDIT3, PCLO, ZSCAN10, PHLDA1, GRM2, GBP3, CT55, ADGRF1, NETO1, C7orf57, FAM171B, KPNA7, NRIP3, CTNNA2, CLDN1, CYTH4, CUBN, DCDC2C, MYH13, NGF, CSTA, JHY, SPANXB1, ADM2, FCRLA, CHRFAM7A, VIP, PRDM16, KLC3, HDAC9, KRT6A, LIMS3, CCR4, ELOVL7, PCDH1, OCA2, INHBA, ZC3H11D, MYZAP, EREG, FMC1-LUC7L2, FRMD7, GPR143, TECTA, DHRS9, ETV5, IL11, IQCF1, CCL26, SLC6A19, ABTB3, MYOM1, TRAF1, TRPV6, DMRT1, RFPL2, DNAH12, RPE65, HCLS1, CTSE, RELN, PRSS55, CLGN, NRG2, GDF15, SCN4A, SPRY4, DNAH6, CMYA5, RGS7, DNAH10, CHRNA7, CREB5, ATP6V1B1, FYB1, AADAC, RFPL4A, CHAC1, CCN4, GLRA3, CLEC19A, HSPE1-MOB4, PLCZ1, CHST1, RPL17-C18orf32, HLA-G, RGS16, PTPRH, LY96, SIGLEC9, SPINK1, SSX1, PNPLA1, ALOX5, PAPPA2, COLEC12, UPP1, EGR2, DHDH, TRPV3, IL32, MMP3, ESRP1, MYOM3, SLAMF7, FRAS1, FOXN4, ATP6V0D2, GFI1B, LIPG, GJA1, XIRP1, CORO2B, XDH, DSCAML1, ANGPT4, ASB2, GADD45A, OVOL1, HYDIN, SLC9C1, LCN2, SLC4A4, CNR1, CREB3L3, TARP, CXCL8, ABCB1, PEDS1-UBE2V1, RIPOR2, AZGP1, F2RL2, OLFML1, IRF8, IL6, MUC5B, MMP10, LRRC2, PI16, NANOG, AFP, FAM180A, PLG, NPR2, RDH12, SH2D1B, SUSD4, CD163, IL1B, CLIC2, NCF2, GRIA3, SLC9B1, TMEM265, SCN2B, RNF223, TMEM255A, PDCD1LG2, CCRL2, TREM1, TGM7, CCIN, TMEM154, LOC107983987, LRTM3, ATP1B2, PLCH1, MDFI, RGS4, PTGS2, NCF4, FAM25A, GBP6, HAVCR2, VRTN, SYT4, PPP2R2C, KLK6, BEX2, DRGX, OLFM2, RBP2, ZBTB16, RAB3B, KRT34, CIMAP2, SMIM34, OAS1, PAEP, SLCO2B1, ITGAX, BPIFC, RET, NTRK1, SBSN, SYNPO2L, C6orf132, GNGT2, OTOG, MPP4, DUSP6, ADGRF4, RAB39B, ST8SIA2, MAP6, HSPA6, CYP4F11, MYEF2, ANKRD1, KRT75, CD274, PLB1, CX3CL1, ATP1A2, KPRP, HMX3, UGT1A7, NLRP10, KRTAP2-3, CHI3L2, SERPIND1, TNNT2, VTCN1, BCO1, GABBR2, DUSP15, FRG2B, PPP1R14C, NECAB2, FAM187A, C12orf56, TRIM54, DGKI, UNC5A, IL20, CDH16, FGF21, SACK1B, MARCHF4, MYMX, FOSL1, C9orf153, SLC6A12, PLEKHH2, C7, SLC19A3, FBXL7, PDPK1, TSLP, GLIS3, CSF2, SUN3, ISY1-RAB43, DCLK1, TAC1, ARHGAP25, FOLR3, FOXN1, TRIM63, CACNA1E, NEURL3, SLA, CABP1, CALB1, LCP1, MARCO, ROBO4, SPANXN5, CCL24, CDH6, PPP1R15A, RORB, TRAPPC3L, DNAH3, TNFAIP6, ZCCHC12, CECR2, JUN, HKDC1, TRPM8, GCNT3, PDE2A, PNLIPRP3, EEPD1, PTX3, TSPAN19, HTR7, ABCC9, AKNAD1, PLA2G4E, PROM2, SPRR2D, TLL2, ST6GALNAC1, ALK, MAFF, INSYN2A, ABCA10, FRMD1, S1PR1, USP17L2, FOXS1, ZNF442, ARL14EPL, IL1RN, GLDC, ALDH1L1, CCK, FGF1, YIPF7, PCDHGA9, SLC6A2, HOXB9, KY
Column: DataSheet1.docx-0-gene_name

Paper: PMC12009761
